Paper: PMC12093386
Source: Rummagene, which extracts columns of genes from supplementary tables. Genes are given as human symbols even where the study used another organism, and not in the table's order.

Column: SC-016-D5SC02285A-s001.pdf-0-Sn
Genes (13): RPS19, RPS25, RPS15, RPS20, RPS13, RPS18, RPS24, RPS23, RPS21, RPS5, RPS17, RPS16, PSMD1
